Paper: PMC13801315
Source: Rummagene, which extracts columns of genes from supplementary tables. Genes are given as human symbols even where the study used another organism, and not in the table's order.

Column: v1.xml-Table_1-Abbreviation
Genes (30): GNPAT ACOX1 PMP22 PEX13 AMACR PRDX5 ACAA1 ABCD3 SCP2 DAO PEX3 PXMP4 PEX5 PEX1 DDO PEX7 PHYH BAAT AGPS ABCD1 PEX16 ACOX2 PEX19 SLC25A17 ABCD2 CROT FAR1 AGXT PECR PEX14
